Paper: PMC12261777
Source: Rummagene, which extracts columns of genes from supplementary tables. Genes are given as human symbols even where the study used another organism, and not in the table's order.

Column: 13287_2025_4465_MOESM1_ESM.pdf-0-G-CSF
Genes (16): IL7, IL10, CXCL10, IL15, IL17A, VEGFA, TNF, IL5, CXCL9, IL9, CCL5, IL2, IL13, IL3, LIF, IL4
